Paper: PMC5545905
Source: Rummagene, which extracts columns of genes from supplementary tables. Genes are given as human symbols even where the study used another organism, and not in the table's order.

Column: jad-59-jad170316-s001.docx-22-Unnamed_0
Caption: homogenized in SDS lysis buffer and frozen at –80°C until required. As shown in **Supplementary Figure 2**  Supplementary Material  Click here for additional data file
Genes (7): DBN1, DLG4, ENO2, MAP2, SEPTIN7, SNAP25, SYP
